Paper: PMC11634542
Source: Rummagene, which extracts columns of genes from supplementary tables. Genes are given as human symbols even where the study used another organism, and not in the table's order.

Column: qzae063.nxml-Table_1-Protein
Genes (13): NSUN3 NSUN4 NSUN2 NSUN7 YBX1 NOP2 ALYREF YBX2 NSUN5 NSUN6 ALKBH1 TET2 TRDMT1

Column: qzae063.nxml-Table_2-Category
Genes (5): NOP2 NSUN2 TRDMT1 NSUN5 NSUN7
